Gene lists read by software from the paper's tables and supplementary files (Rummagene). Names were converted to human gene symbols, whatever the organism studied; row order is not kept.

Genes (10): ACOXL, AFAP1, CLMN, CNR1, COL11A1, DNAJC19, GRP, PEX7, SOAT1, TTR
Column: fgene-10-00302.nxml--Candidate_genes
Caption: in AGE trait and detailed information of top ten significant SNPs is shown in **Table 5**  Summary information of top ten significant SNPs for AGE traitGRPAFAP1TTRCNR1ACOXLDNAJC19CLMNPEX7SOAT1COL11A1

Paper: PMC6459934
